Paper: PMC12554243
Source: Rummagene, which extracts columns of genes from supplementary tables. Genes are given as human symbols even where the study used another organism, and not in the table's order.

Column: 12885_2025_14916_MOESM1_ESM.xlsx-Sheet1-ID
Genes (1412): A1BG, ABCA10, ABCA8, ABCA9, ABCB1, ABCC3, ABCC9, ABHD3, ABI3BP, ABLIM2, ABLIM3, ABR, ACACB, ACAP2, ACKR1, ACKR3, ACOT7, ACP3, ACP5, ACTG2, ACVRL1, ADAM12, ADAMTS5, ADCY4, ADD3, ADGRA3, ADGRG2, ADGRV1, ADH1B, ADH1C, ADK, ADM, ADM2, ADORA1, ADPRS, AGPAT2, AGPAT4, AGR2, AGR3, AHNAK2, AIF1L, AK1, AK7, AKAP12, AKIRIN2, AKR1C1, AKR1C2, AKR1C3, ALDH1A1, ALDH1A2, ALDH1A3, ALDH1L1, ALOX15B, ALOX5, ALOX5AP, AMDHD2, AMIGO2, AMY1B, AMY1C, ANGPTL1, ANGPTL4, ANK2, ANKDD1A, ANKRD18A, ANKRD20A1, ANKRD22, ANKRD29, ANKRD37, ANO5, ANXA1, ANXA2, AOX1, AP1S1, APLP2, APOBEC3H, APOC1, APOC2, APOD, APOE, APOL4, AQP4, AQP7, AR, ARHGAP18, ARHGAP20, ARHGAP24, ARHGAP36, ARHGEF25, ARHGEF28, ARHGEF38, ARMC2, ARMCX3, ARMCX6, ARPC5L, ARRDC1, ARSJ, ASAP2, ASF1B, ASGR1, ATF3, ATIC, ATP1B3, ATP2A2, ATP2C2, ATP6AP1, ATP8B4, AVPR1A, B3GAT1, B3GNT3, B4GALNT3, B4GALT5, BAX, BBLN, BCAS4, BCAT1, BCHE, BCL2, BCL2L1, BCL7A, BCO2, BDKRB2, BEAN1, BEST1, BEX1, BGN, BHLHE40, BHLHE41, BICDL2, BID, BLNK, BMAL1, BMERB1, BMP1, BMP5, BMX, BRCA2, BTG3, BTNL9, C10orf67, C19orf33, C1QB, C1QTNF7, C1orf115, C1orf116, C1orf162, C1orf216, C2, C2orf81, C3, C3AR1, C4A, C4B, C6, C8orf88, CA4, CABCOCO1, CAMK2N1, CAP2, CAPN6, CAPRIN1, CAPSL, CASQ2, CATSPER1, CAVIN2, CAVIN3, CBR3, CCDC110, CCDC141, CCDC146, CCDC170, CCDC180, CCDC74A, CCDC85B, CCL13, CCL14, CCL17, CCL18, CCL20, CCL21, CCL26, CCM2, CCN1, CCN5, CCND1, CCNE2, CCR1, CCR3, CCSER1, CCZ1B, CD109, CD151, CD1A, CD1B, CD1C, CD1E, CD207, CD274, CD276, CD300LF, CD36, CD47, CD55, CD68, CD74, CD86, CDC25B, CDC42EP1, CDC42EP3, CDC45, CDCA4, CDCP1, CDH11, CDH16, CDH2, CDH3, CDH6, CDKN1A, CDKN1C, CDON, CELF4, CENPK, CENPU, CES1, CETP, CFAP206, CFAP210, CFAP221, CFAP43, CFAP54, CFAP57, CFAP65, CFAP96, CFB, CFD, CFI, CFL2, CH25H, CHAF1B, CHGB, CHI3L1, CHI3L2, CHIT1, CHPT1, CHRDL1, CHRNA7, CHST11, CHST2, CHUK, CIART, CIB4, CIMIP6, CITED1, CITED2, CITED4, CKLF, CKMT2, CKS2, CLCF1, CLCN7, CLCNKB, CLDN1, CLDN10, CLDN16, CLDN2, CLDN4, CLEC12A, CLEC3B, CLEC4A, CLEC5A, CLEC7A, CLIP3, CLIP4, CLMN, CLSPN, CLTA, CLUL1, CNFN, CNGA1, CNMD, CNTN5, CNTNAP2, COL10A1, COL1A1, COL1A2, COL23A1, COL27A1, COL3A1, COL4A5, COL5A2, COL8A1, COL8A2, COL9A3, COMP, COMTD1, COQ10A, CORO2A, CORO6, COX5A, COXFA4L3, CPAP, CPNE4, CPQ, CPTP, CRABP1, CRABP2, CRB3, CRHBP, CRLF1, CRYAB, CSF2, CSF2RA, CSGALNACT1, CSGALNACT2, CSKMT, CST6, CTBS, CTH, CTHRC1, CTSA, CTSB, CTSC, CTSD, CTSE, CTSH, CTSS, CWH43, CXCL10, CXCL14, CXCL16, CXCL17, CXCL2, CXCL8, CXXC4, CYBA, CYBC1, CYP17A1, CYP1B1, CYP21A2, CYSLTR2, DAAM2, DALRD3, DAPK2, DAPL1, DBI, DCAF17, DCBLD2, DCSTAMP, DDB2, DDIT4, DDIT4L, DDR2, DDX25, DECR2, DENND6A, DENND6B, DEPDC1B, DEPTOR, DERL3, DGKI, DHRS3, DIO1, DIO2, DIRAS2, DIRAS3, DLG2, DLGAP4, DMRTC1B, DNAAF1, DNAH7, DNAJB1, DNAJB4, DNAJC30, DNALI1, DNASE1L3, DOK2, DOK5, DPP4, DPP6, DPP7, DPT, DPY19L2, DRAM1, DSC2, DTL, DTX4, DUSP1, DUSP23, DUSP4, DUSP5, DUSP6, DVL1, DYNLRB2, EBF2, EBF4, EBI3, ECE1, ECM1, ECSCR, EDA, EDA2R, EDARADD, EDIL3, EDN3, EFEMP1, EFHD2, EFNA5, EFR3A, EGFLAM, EGLN3, EGR1, EGR2, EHF, EIF4EBP1, ELAPOR1, ELF3, ELMO1, ELMO3, EMCN, EMILIN2, EML1, EMP3, ENDOD1, ENO3, ENOPH1, ENPP1, ENTPD1, ENTREP1, EPHA2, EPHA3, EPHA4, EPHB1, EPHX4, EPN2, EPS8, ERAP2, ERBB3, ERBB4, ERFE, ERP27, ESRRG, ETHE1, ETNK2, ETV4, ETV5, ETV7, EVA1A, EVPL, F10, F2R, FAAH, FABP3, FABP4, FAM111B, FAM13C, FAM167A, FAM180B, FAM20A, FAM20C, FAM234B, FAM3C, FAM81B, FAP, FAS, FAT4, FAXC, FAXDC2, FBLN1, FBLN5, FBLN7, FBP1, FBXL15, FBXO2, FBXO6, FBXW7, FCER1G, FCGBP, FCGR1A, FCGR2A, FCGR3A, FCGR3B, FERMT1, FGF11, FGFR2, FGR, FHL1, FHL5, FILIP1, FLII, FLNA, FLRT2, FLRT3, FMNL1, FMO1, FMO2, FMOD, FN1, FNDC4, FOLH1, FOS, FOSB, FOXO1, FOXP2, FPR3, FRAS1, FRMD3, FRRS1L, FTCDNL1, FTH1, FXYD1, FXYD5, FXYD6, FXYD6-FXYD2, FZD4, FZD8, GABBR2, GABRB2, GABRB3, GALE, GALNT10, GALNT16, GALNT7, GAP43, GARNL3, GARS1, GAS1, GBP2, GBP3, GCNT1, GDF15, GFRA1, GFUS, GGCT, GHR, GIMAP7, GIMAP8, GINS2, GJB6, GLRB, GLS2, GLT8D2, GNA14, GNG11, GNLY, GNMT, GOLGA8N, GOLGA8Q, GOLT1A, GPC3, GPM6A, GPM6B, GPR84, GPRC5A, GPRC5B, GPX1, GRAMD2A, GRB14, GRB7, GRHL1, GRIN2C, GRK4, GSTM3, GSTM5, GTF2IRD1, GVQW3, H2AC25, HACD1, HAGH, HAPLN3, HBA1, HBA2, HBB, HEXB, HEY2, HFM1, HGD, HK2, HKDC1, HLA-A, HLA-B, HLA-C, HLA-DMA, HLA-DMB, HLA-DOA, HLA-DPA1, HLA-DPB1, HLA-DQA1, HLA-DQB1, HLA-DQB2, HLA-DRA, HLA-DRB1, HLA-G, HLF, HMGA1, HMGA2, HMGN1, HMGXB3, HMOX1, HPGDS, HPN, HRC, HRH1, HRK, HSD11B2, HSD17B6, HSD3B7, HSPA1A, HSPA1B, HSPB7, ICAM1, ID3, ID4, IER2, IER5L, IFI30, IFNAR2, IFRD2, IFTAP, IGF2, IGF2BP2, IGFBP6, IGFLR1, IGFN1, IGSF1, IGSF3, IGSF6, IKBKE, IKZF4, IL1RAP, IL1RN, IL22RA1, IL33, IL33R, IL36R, IL4R, ILKAP, INF2, INHBA, INHBB, INPP5K, IP6K3, IPCEF1, IQGAP2, IRF5, IRS1, ISCU, ISG15, ITGA2, ITGA3, ITGAM, ITGB2, ITGB4, ITGB6, ITIH5, ITM2A, ITPR1, ITPR3, IYD, JAM2, JTB, JUN, KAT8, KATNAL2, KCNAB1, KCNIP3, KCNIP4, KCNJ13, KCNJ2, KCNK1, KCNK2, KCNK3, KCNN4, KCNQ3, KCTD16, KDELR3, KHDRBS2, KIAA1614, KIF6, KIT, KITLG, KLHL2, KLHL4, KLK10, KLK2, KLK7, KRT15, KRT19, L3MBTL4, LAD1, LAGE3, LAMA2, LAMB3, LAMC2, LAMP5, LAT2, LAYN, LCN12, LCN2, LDHD, LEMD1, LGALS3, LGI3, LGI4, LIFR, LILRB3, LILRB4, LIMK1, LINGO2, LIPG, LIPH, LIX1, LMNA, LMO2, LMO3, LMOD1, LMTK3, LOC102724159, LOC128125822, LOC728743, LONRF2, LPAR5, LRATD1, LRATD2, LRP1B, LRP2, LRP4, LRRC75B, LRRIQ1, LRRK2, LSR, LST1, LTB, LTBP4, LURAP1L, LY6E, LY86, LYN, LYNX1, LYPLA2, LYST, LYVE1, LYZ, LZTS2, MACC1, MACROD2, MACROH2A2, MAD2L2, MAG, MAMDC2, MAN2B1, MANEAL, MAOB, MAP1A, MAP1LC3B, MAP2, MAP4K1, MAPK13, MARCO, MASP1, MATN2, MB, MBOAT2, MCAT, MCEMP1, MCM2, MCOLN3, MCTP2, MCUB, MDH1B, MDK, MED16, MEGF9, MEOX2, MERTK, MET, METTL26, MFAP2, MFAP4, MFGE8, MGAT3, MGAT4B, MGRN1, MICAL1, MICAL3, MIER2, MIIP, MIOX, MMP16, MMP7, MMRN1, MNDA, MPG, MPND, MPP7, MPPED2, MPST, MPZL2, MRO, MRPL23, MRPL41, MRPS34, MSN, MSR1, MST1R, MT1E, MT1F, MT1G, MT1H, MT1M, MTARC1, MTARC2, MTDH, MTHFD1L, MTMR11, MTUS1, MUC1, MUC20, MUSTN1, MVP, MXRA8, MYCL, MYCT1, MYDGF, MYH10, MYH11, MYH3, MYL11, MYO1G, MYO5B, MYOC, MYOM2, MYOZ1, NAALAD2, NAB2, NALF2, NANOS3, NAPRT, NAV3, NCAM1, NCBP2AS2, NCF2, NDRG2, NEB, NEBL, NECTIN3, NECTIN4, NEGR1, NEK6, NELL2, NEXN, NFKBIB, NHSL2, NIBAN2, NINJ2, NMB, NOC4L, NOD1, NOSTRIN, NOX4, NPC1, NPC2, NPR3, NPTXR, NR1D1, NR1H2, NR4A1, NR4A2, NR4A3, NRCAM, NRIP1, NRN1, NRP2, NT5E, NTM, NTS, NUAK2, NUDT1, NUDT11, NUDT14, NUDT16L1, NUGGC, NUP62CL, OCA2, OCIAD2, ODAM, OGDHL, OGN, OLFM2, OLR1, ORAI3, OSBPL3, OSBPL8, OTOS, OTULINL, OVCA2, P2RY2, P2RY6, P3H3, P4HA2, PAFAH1B3, PAK3, PALM, PALM3, PAPLN, PAPSS2, PBX4, PC, PCDHGB4, PCLAF, PCLO, PCOLCE2, PCSK2, PDE10A, PDE4D, PDE5A, PDE7B, PDE9A, PDGFC, PDK3, PDLIM3, PDLIM4, PDLIM5, PDZK1IP1, PEAR1, PEG3, PELI1, PELI2, PERP, PEX11A, PFKM, PFN1, PGA3, PGA4, PGA5, PGAM2, PGAP6, PGF, PGLS, PGM5, PHETA2, PHEX, PHLDA2, PHLDA3, PHYHIP, PI4K2A, PID1, PIM2, PIWIL1, PKHD1L1, PKIA, PKIB, PKNOX2, PLA2G5, PLA2R1, PLAG1, PLAU, PLAUR, PLCD1, PLCD3, PLCH1, PLD4, PLEKHA4, PLEKHH1, PLK3, PLN, PLP1, PLP2, PLPP2, PLSCR3, PLSCR4, PLXNB2, PMAIP1, PNP, PODN, POLR3D, PON2, POSTN, POU2F3, PPARG, PPARGC1A, PPL, PPM1L, PPP1R14B, PPP1R35, PPP1R3C, PPP1R42, PRAF2, PRDM1, PREX2, PRKCE, PRKCQ, PRKG1, PRKX, PROM1, PROS1, PROX1, PRR15L, PRSS23, PRTG, PRX, PSD3, PSMB8, PSORS1C1, PTCH2, PTCHD4, PTP4A3, PTPN20, PTPRE, PTPRO, PTPRU, PUSL1, PWWP3B, QPCT, QSOX1, RAB11FIP1, RAB15, RAB27A, RAB31, RAB32, RAB34, RAB38, RAD23B, RAET1G, RAG2, RALY, RAMP1, RANBP1, RANBP3L, RAP1GAP, RARB, RARG, RASA1, RASGRF2, RASSF6, RASSF9, RAVER2, RBM17, RCAN1, RCAN2, RDH5, RECK, REEP4, REM2, RERGL, REX1BD, REXO4, RFK, RGCC, RGS16, RGS17, RGS2, RGS4, RGS8, RGS9, RHOB, RHOJ, RILPL1, RMC1, RNF126, RNF150, RNF212, RNF24, ROR2, RPL13, RPS2, RPS27L, RPS6KA6, RRAD, RRAS, RSPH4A, RTKN, RUNX1, RUNX1T1, RUNX2, RXFP1, RXRG, RYR2, S100A1, S100A10, S100A11, S100A12, S100A14, S100A2, S100A3, S100A5, S100A6, S100B, SAMD15, SCAMP5, SCARA5, SCD, SCEL, SCG5, SCHIP1, SCIN, SCN3A, SCN3B, SCN4B, SCUBE2, SCUBE3, SDC1, SDC4, SEC14L2, SEL1L3, SELE, SELENBP1, SELENOV, SELPLG, SEMA3D, SEMA3E, SEMA3F, SEMA6A, SEMA6D, SERHL2, SERINC2, SERPINA1, SERPINB8, SERTM1, SEZ6L2, SFN, SFRP1, SFRP2, SFRP4, SFTA2, SFTPB, SGCA, SGIP1, SH2D6, SH3BGR, SH3BGRL3, SHANK2, SHROOM4, SIGLEC7, SIGLEC9, SIRPB1, SLAMF8, SLC10A1, SLC12A5, SLC14A1, SLC16A2, SLC16A3, SLC16A7, SLC16A9, SLC17A5, SLC1A5, SLC20A1, SLC22A4, SLC25A15, SLC25A33, SLC25A39, SLC26A4, SLC26A7, SLC27A3, SLC27A6, SLC30A2, SLC34A2, SLC35F2, SLC39A14, SLC39A3, SLC4A4, SLC5A8, SLC67A1, SLC68A1, SLCO2A1, SLCO2B1, SLITRK4, SLPI, SLURP2, SLX9, SMAD9, SMARCB1, SMIM1, SMIM14, SMIM22, SMIM29, SMPD2, SNAI1, SNAP25, SNAPC2, SNX10, SNX22, SNX25, SOD3, SORBS1, SORBS2, SOSTDC1, SOX15, SOX4, SPAG4, SPATA4, SPECC1, SPHK1, SPINK2, SPINK5, SPINT1, SPMIP5, SPMIP6, SPOCK2, SPP1, SPX, SRARP, SRP68, SSH3, SSX1, ST14, ST3GAL4, ST3GAL5, ST8SIA4, STAC, STAM, STARD13, STAT1, STEAP3, STING1, STK32A, STMN2, STRA6, STX3, STXBP2, STXBP5L, SUCNR1, SUDS3, SUGCT, SULT1A2, SULT1A4, SULT2B1, SUSD1, SUSD4, SVEP1, SYCE1L, SYCP3, SYNDIG1, SYNE1, SYNGR2, SYNM, SYNPO2, SYT1, SYT15, SYTL1, SYTL5, TACSTD2, TAP1, TBC1D10A, TBC1D2, TBX22, TBXAS1, TCEAL2, TCEAL5, TCEAL7, TCERG1L, TCF7L1, TCIM, TDO2, TDRD6, TEAD3, TEAD4, TEK, TENM1, TESC, TET1, TFCP2L1, TFF2, TFF3, TFPI, TFPI2, TG, TGFA, TGFB1I1, TGFBI, TGFBR1, TGFBR3, TGM2, THBS1, THBS2, THBS4, THEMIS2, THOC6, THRSP, TIAM1, TIAM2, TIGAR, TIMP1, TIMP4, TIPARP, TK1, TLCD2, TLE4, TLR2, TM4SF1, TM4SF4, TMC6, TMEM100, TMEM108, TMEM134, TMEM163, TMEM164, TMEM178B, TMEM233, TMEM265, TMEM47, TMEM51, TMEM63B, TMEM79, TMEM88, TMEM92, TMEM98, TMPRSS3, TMPRSS4, TMPRSS6, TMSB10, TMSB15A, TMSB4X, TMT1B, TNC, TNFAIP6, TNFRSF10A, TNFRSF10B, TNFRSF10C, TNFRSF11B, TNFRSF12A, TNFRSF1A, TNFRSF21, TNFSF15, TNFSF18, TNIK, TNNC1, TNNC2, TNS3, TNXB, TOLLIP, TOP6BL, TOR3A, TP53RK, TPD52L1, TPM2, TPO, TPPP, TPSAB1, TRAPPC5, TREM1, TREM2, TRIB3, TRIM29, TRIM47, TRIR, TRMT9B, TRPM3, TSC22D1, TSEN34, TSGA10IP, TSHZ3, TSPAN11, TSPAN5, TSPAN7, TSPAN8, TTC39A, TTC39B, TTN, TUB, TUBB3, TUSC3, TXLNB, TYROBP, UBE2D1, UBE2QL1, UBTD1, ULBP2, UNC5B, UPK3BL1, UPP1, UQCRFS1, UROS, USP44, USP49, VANGL1, VASN, VAT1, VCAN, VDR, VEPH1, VIT, VLDLR, VSIG10L2, WARS1, WASF3, WBP2, WDR24, WDR72, WFS1, WNT3, WSCD2, WTIP, XKR6, XKRX, XPR1, ZBTB24, ZDHHC16, ZFP36L1, ZFPM2, ZFYVE19, ZMAT1, ZMAT3, ZMAT4, ZMYM3, ZNF385D, ZNF524, ZNF594, ZNF714, ZNF750, ZNF786, ZNF804B, ZSCAN1, ZYX

Column: 12885_2025_14916_MOESM1_ESM.xlsx-Sheet1-gene_name
Genes (1419): A1BG, ABCA10, ABCA8, ABCA9, ABCB1, ABCC3, ABCC9, ABHD3, ABI3BP, ABLIM2, ABLIM3, ABR, ACACB, ACAP2, ACKR1, ACKR3, ACOT7, ACP3, ACP5, ACTG2, ACVRL1, ADAM12, ADAMTS5, ADCY4, ADD3, ADGRA3, ADGRG2, ADGRV1, ADH1B, ADH1C, ADK, ADM, ADM2, ADORA1, ADPRS, AGPAT2, AGPAT4, AGR2, AGR3, AHNAK2, AIF1L, AK1, AK7, AKAP12, AKIRIN2, AKR1C1, AKR1C2, AKR1C3, ALDH1A1, ALDH1A2, ALDH1A3, ALDH1L1, ALOX15B, ALOX5, ALOX5AP, AMDHD2, AMIGO2, AMY1B, AMY1C, ANGPTL1, ANGPTL4, ANK2, ANKDD1A, ANKRD18A, ANKRD20A1, ANKRD22, ANKRD29, ANKRD37, ANO5, ANXA1, ANXA2, AOX1, AP1S1, APLP2, APOBEC3H, APOC1, APOC2, APOD, APOE, APOL4, AQP4, AQP7, AR, ARHGAP18, ARHGAP20, ARHGAP24, ARHGAP36, ARHGEF25, ARHGEF28, ARHGEF38, ARMC2, ARMCX3, ARMCX6, ARPC5L, ARRDC1, ARSJ, ASAP2, ASF1B, ASGR1, ATF3, ATIC, ATP1B3, ATP2A2, ATP2C2, ATP6AP1, ATP8B4, AVPR1A, B3GAT1, B3GNT3, B4GALNT3, B4GALT5, BAX, BBLN, BCAS4, BCAT1, BCHE, BCL2, BCL2L1, BCL7A, BCO2, BDKRB2, BEAN1, BEST1, BEX1, BGN, BHLHE40, BHLHE41, BICDL2, BID, BLNK, BMAL1, BMERB1, BMP1, BMP5, BMX, BRCA2, BTG3, BTNL9, C10orf67, C19orf33, C1QB, C1QTNF7, C1orf115, C1orf116, C1orf162, C1orf216, C2, C2orf81, C3, C3AR1, C4A, C4B, C6, C8orf88, CA4, CABCOCO1, CAMK2N1, CAP2, CAPN6, CAPRIN1, CAPSL, CASQ2, CATSPER1, CAVIN2, CAVIN3, CBR3, CCDC110, CCDC141, CCDC146, CCDC170, CCDC180, CCDC74A, CCDC85B, CCL13, CCL14, CCL17, CCL18, CCL20, CCL21, CCL26, CCM2, CCN1, CCN5, CCND1, CCNE2, CCR1, CCR3, CCSER1, CCZ1B, CD109, CD151, CD1A, CD1B, CD1C, CD1E, CD207, CD274, CD276, CD300LF, CD36, CD47, CD55, CD68, CD74, CD86, CDC25B, CDC42EP1, CDC42EP3, CDC45, CDCA4, CDCP1, CDH11, CDH16, CDH2, CDH3, CDH6, CDKN1A, CDKN1C, CDON, CELF4, CENPK, CENPU, CES1, CETP, CFAP206, CFAP210, CFAP221, CFAP43, CFAP54, CFAP57, CFAP65, CFAP96, CFB, CFD, CFI, CFL2, CH25H, CHAF1B, CHGB, CHI3L1, CHI3L2, CHIT1, CHPT1, CHRDL1, CHRNA7, CHST11, CHST2, CHUK, CIART, CIB4, CIMIP6, CITED1, CITED2, CITED4, CKLF, CKMT2, CKS2, CLCF1, CLCN7, CLCNKB, CLDN1, CLDN10, CLDN16, CLDN2, CLDN4, CLEC12A, CLEC3B, CLEC4A, CLEC5A, CLEC7A, CLIP3, CLIP4, CLMN, CLSPN, CLTA, CLUL1, CNFN, CNGA1, CNMD, CNTN5, CNTNAP2, COL10A1, COL1A1, COL1A2, COL23A1, COL27A1, COL3A1, COL4A5, COL5A2, COL8A1, COL8A2, COL9A3, COMP, COMTD1, COQ10A, CORO2A, CORO6, COX5A, COXFA4L3, CPAP, CPNE4, CPQ, CPTP, CRABP1, CRABP2, CRB3, CRHBP, CRLF1, CRYAB, CSF2, CSF2RA, CSGALNACT1, CSGALNACT2, CSKMT, CST6, CTBS, CTH, CTHRC1, CTSA, CTSB, CTSC, CTSD, CTSE, CTSH, CTSS, CWH43, CXCL10, CXCL14, CXCL16, CXCL17, CXCL2, CXCL8, CXXC4, CYBA, CYBC1, CYP17A1, CYP1B1, CYP21A2, CYSLTR2, DAAM2, DALRD3, DAPK2, DAPL1, DBI, DCAF17, DCBLD2, DCSTAMP, DDB2, DDIT4, DDIT4L, DDR2, DDX25, DECR2, DENND6A, DENND6B, DEPDC1B, DEPTOR, DERL3, DGKI, DHRS3, DIO1, DIO2, DIRAS2, DIRAS3, DLG2, DLGAP4, DMRTC1B, DNAAF1, DNAH7, DNAJB1, DNAJB4, DNAJC30, DNALI1, DNASE1L3, DOK2, DOK5, DPP4, DPP6, DPP7, DPT, DPY19L2, DRAM1, DSC2, DTL, DTX4, DUSP1, DUSP23, DUSP4, DUSP5, DUSP6, DVL1, DYNLRB2, EBF2, EBF4, EBI3, ECE1, ECM1, ECSCR, EDA, EDA2R, EDARADD, EDIL3, EDN3, EFEMP1, EFHD2, EFNA5, EFR3A, EGFLAM, EGLN3, EGR1, EGR2, EHF, EIF4EBP1, ELAPOR1, ELF3, ELMO1, ELMO3, EMCN, EMILIN2, EML1, EMP3, ENDOD1, ENO3, ENOPH1, ENPP1, ENTPD1, ENTREP1, EPHA2, EPHA3, EPHA4, EPHB1, EPHX4, EPN2, EPS8, ERAP2, ERBB3, ERBB4, ERFE, ERP27, ESRRG, ETHE1, ETNK2, ETV4, ETV5, ETV7, EVA1A, EVPL, F10, F2R, FAAH, FABP3, FABP4, FAM111B, FAM13C, FAM167A, FAM180B, FAM20A, FAM20C, FAM234B, FAM3C, FAM81B, FAP, FAS, FAT4, FAXC, FAXDC2, FBLN1, FBLN5, FBLN7, FBP1, FBXL15, FBXO2, FBXO6, FBXW7, FCER1G, FCGBP, FCGR1A, FCGR2A, FCGR3A, FCGR3B, FERMT1, FGF11, FGFR2, FGR, FHL1, FHL5, FILIP1, FLII, FLNA, FLRT2, FLRT3, FMNL1, FMO1, FMO2, FMOD, FN1, FNDC4, FOLH1, FOS, FOSB, FOXO1, FOXP2, FPR3, FRAS1, FRMD3, FRRS1L, FTCDNL1, FTH1, FXYD1, FXYD5, FXYD6, FXYD6-FXYD2, FZD4, FZD8, GABBR2, GABRB2, GABRB3, GALE, GALNT10, GALNT16, GALNT7, GAP43, GARNL3, GAS1, GBP2, GBP3, GCNT1, GDF15, GFRA1, GFUS, GGCT, GHR, GIMAP7, GIMAP8, GINS2, GJB6, GLRB, GLS2, GLT8D2, GNA14, GNG11, GNLY, GNMT, GOLGA8N, GOLGA8Q, GOLT1A, GPC3, GPM6A, GPM6B, GPR84, GPRC5A, GPRC5B, GPX1, GRAMD2A, GRB14, GRB7, GRHL1, GRIN2C, GRK4, GSTM3, GSTM5, GTF2IRD1, GVQW3, H2AC18, H2AC25, HACD1, HAGH, HAPLN3, HBA1, HBA2, HBB, HEXB, HEY2, HFM1, HGD, HK2, HKDC1, HLA-A, HLA-B, HLA-C, HLA-DMA, HLA-DMB, HLA-DOA, HLA-DPA1, HLA-DPB1, HLA-DQA1, HLA-DQB1, HLA-DQB2, HLA-DRA, HLA-DRB1, HLA-G, HLF, HMGA1, HMGA2, HMGN1, HMGXB3, HMOX1, HPGDS, HPN, HRC, HRH1, HRK, HSD11B2, HSD17B6, HSD3B7, HSPA1A, HSPA1B, HSPB7, ICAM1, ID3, ID4, IER2, IER5L, IFI30, IFNAR2, IFRD2, IFTAP, IGF2, IGF2BP2, IGFBP6, IGFLR1, IGFN1, IGSF1, IGSF3, IGSF6, IKBKE, IKZF4, IL1RAP, IL1RN, IL22RA1, IL33, IL33R, IL36R, IL4R, ILKAP, INF2, INHBA, INHBB, INPP5K, IP6K3, IPCEF1, IQGAP2, IRF5, IRS1, ISCU, ISG15, ITGA2, ITGA3, ITGAM, ITGB2, ITGB4, ITGB6, ITIH5, ITM2A, ITPR1, ITPR3, IYD, JAM2, JTB, JUN, KAT8, KATNAL2, KCNAB1, KCNIP3, KCNIP4, KCNJ13, KCNJ2, KCNK1, KCNK2, KCNK3, KCNN4, KCNQ3, KCTD16, KDELR3, KHDRBS2, KIAA1614, KIF6, KIT, KITLG, KLHL2, KLHL4, KLK10, KLK2, KLK7, KRT15, KRT19, L3MBTL4, LAD1, LAGE3, LAMA2, LAMB3, LAMC2, LAMP5, LAT2, LAYN, LCN12, LCN2, LDHD, LEMD1, LGALS3, LGI3, LGI4, LIFR, LILRB3, LILRB4, LIMK1, LINGO2, LIPG, LIPH, LIX1, LMNA, LMO2, LMO3, LMOD1, LMTK3, LOC102724197, LONRF2, LPAR5, LRATD1, LRATD2, LRP1B, LRP2, LRP4, LRRC75B, LRRIQ1, LRRK2, LSR, LST1, LTB, LTBP4, LURAP1L, LY6E, LY86, LYN, LYNX1, LYPLA2, LYST, LYVE1, LYZ, LZTS2, MACC1, MACROD2, MACROH2A2, MAD2L2, MAG, MAMDC2, MAN2B1, MANEAL, MAOB, MAP1A, MAP1LC3B, MAP2, MAP4K1, MAPK13, MARCO, MASP1, MATN2, MB, MBOAT2, MCAT, MCEMP1, MCM2, MCOLN3, MCTP2, MCUB, MDH1B, MDK, MED16, MEGF9, MEOX2, MERTK, MET, METTL26, MFAP2, MFAP4, MFGE8, MGAT3, MGAT4B, MGRN1, MICAL1, MICAL3, MIER2, MIIP, MIOX, MMP16, MMP7, MMRN1, MNDA, MPG, MPND, MPP7, MPPED2, MPST, MPZL2, MRO, MRPL23, MRPL41, MRPS34, MSN, MSR1, MST1R, MT-ATP6, MT-CO1, MT-CO2, MT-CO3, MT-CYB, MT-ND2, MT-ND4, MT-ND4L, MT1E, MT1F, MT1G, MT1H, MT1M, MTARC1, MTARC2, MTDH, MTHFD1L, MTMR11, MTUS1, MUC1, MUC20, MUSTN1, MVP, MXRA8, MYCL, MYCT1, MYDGF, MYH10, MYH11, MYH3, MYL11, MYO1G, MYO5B, MYOC, MYOM2, MYOZ1, NAALAD2, NAB2, NALF2, NANOS3, NAPRT, NAV3, NCAM1, NCBP2AS2, NCF2, NDRG2, NEB, NEBL, NECTIN3, NECTIN4, NEGR1, NEK6, NELL2, NEXN, NFKBIB, NHSL2, NIBAN2, NINJ2, NMB, NOC4L, NOD1, NOSTRIN, NOX4, NPC1, NPC2, NPR3, NPTXR, NR1D1, NR1H2, NR4A1, NR4A2, NR4A3, NRCAM, NRIP1, NRN1, NRP2, NT5E, NTM, NTS, NUAK2, NUDT1, NUDT11, NUDT14, NUDT16L1, NUGGC, NUP62CL, OCA2, OCIAD2, ODAM, OGDHL, OGN, OLFM2, OLR1, ORAI3, OSBPL3, OSBPL8, OTOS, OTULINL, OVCA2, P2RY2, P2RY6, P3H3, P4HA2, PAFAH1B3, PAK3, PALM, PALM3, PAPLN, PAPSS2, PBX4, PC, PCDHGB4, PCLAF, PCLO, PCOLCE2, PCSK2, PDE10A, PDE4D, PDE5A, PDE7B, PDE9A, PDGFC, PDK3, PDLIM3, PDLIM4, PDLIM5, PDZK1IP1, PEAR1, PEG3, PELI1, PELI2, PERP, PEX11A, PFKM, PFN1, PGA3, PGA4, PGA5, PGAM2, PGAP6, PGF, PGLS, PGM5, PHETA2, PHEX, PHLDA2, PHLDA3, PHYHIP, PI4K2A, PID1, PIM2, PIWIL1, PKHD1L1, PKIA, PKIB, PKNOX2, PLA2G5, PLA2R1, PLAG1, PLAU, PLAUR, PLCD1, PLCD3, PLCH1, PLD4, PLEKHA4, PLEKHH1, PLK3, PLN, PLP1, PLP2, PLPP2, PLSCR3, PLSCR4, PLXNB2, PMAIP1, PNP, PODN, POLR3D, PON2, POSTN, POU2F3, PPARG, PPARGC1A, PPL, PPM1L, PPP1R14B, PPP1R35, PPP1R3C, PPP1R42, PRAF2, PRDM1, PREX2, PRKCE, PRKCQ, PRKG1, PRKX, PROM1, PROS1, PROX1, PRR15L, PRSS23, PRTG, PRX, PSD3, PSMB8, PSORS1C1, PTCH2, PTCHD4, PTP4A3, PTPN20, PTPRE, PTPRO, PTPRU, PUSL1, PWWP3B, QPCT, QSOX1, RAB11FIP1, RAB15, RAB27A, RAB31, RAB32, RAB34, RAB38, RAD23B, RAET1G, RAG2, RALY, RAMP1, RANBP1, RANBP3L, RAP1GAP, RARB, RARG, RASA1, RASGRF2, RASSF6, RASSF9, RAVER2, RBM17, RCAN1, RCAN2, RDH5, RECK, REEP4, REM2, RERGL, REX1BD, REXO4, RFK, RGCC, RGS16, RGS17, RGS2, RGS4, RGS8, RGS9, RHOB, RHOJ, RILPL1, RMC1, RNF126, RNF150, RNF212, RNF24, ROR2, RPL13, RPS2, RPS27L, RPS6KA6, RRAD, RRAS, RSPH4A, RTKN, RUNX1, RUNX1T1, RUNX2, RXFP1, RXRG, RYR2, S100A1, S100A10, S100A11, S100A12, S100A14, S100A2, S100A3, S100A5, S100A6, S100B, SAMD15, SCAMP5, SCARA5, SCD, SCEL, SCG5, SCHIP1, SCIN, SCN3A, SCN3B, SCN4B, SCUBE2, SCUBE3, SDC1, SDC4, SEC14L2, SEL1L3, SELE, SELENBP1, SELENOV, SELPLG, SEMA3D, SEMA3E, SEMA3F, SEMA6A, SEMA6D, SERHL2, SERINC2, SERPINA1, SERPINB8, SERTM1, SEZ6L2, SFN, SFRP1, SFRP2, SFRP4, SFTA2, SFTPB, SGCA, SGIP1, SH2D6, SH3BGR, SH3BGRL3, SHANK2, SHROOM4, SIGLEC7, SIGLEC9, SIRPB1, SLAMF8, SLC10A1, SLC12A5, SLC14A1, SLC16A2, SLC16A3, SLC16A7, SLC16A9, SLC17A5, SLC1A5, SLC20A1, SLC22A4, SLC25A15, SLC25A33, SLC25A39, SLC26A4, SLC26A7, SLC27A3, SLC27A6, SLC30A2, SLC34A2, SLC35F2, SLC39A14, SLC39A3, SLC4A4, SLC5A8, SLC67A1, SLC68A1, SLCO2A1, SLCO2B1, SLITRK4, SLPI, SLURP2, SLX9, SMAD9, SMARCB1, SMIM1, SMIM14, SMIM22, SMIM29, SMPD2, SNAI1, SNAP25, SNAPC2, SNX10, SNX22, SNX25, SOD3, SORBS1, SORBS2, SOSTDC1, SOX15, SOX4, SPAG4, SPATA4, SPECC1, SPHK1, SPINK2, SPINK5, SPINT1, SPMIP5, SPMIP6, SPOCK2, SPP1, SPX, SRARP, SRP68, SSH3, SSX1, ST14, ST3GAL4, ST3GAL5, ST8SIA4, STAC, STAM, STARD13, STAT1, STEAP3, STING1, STK32A, STMN2, STRA6, STX3, STXBP2, STXBP5L, SUCNR1, SUDS3, SUGCT, SULT1A2, SULT1A4, SULT2B1, SUSD1, SUSD4, SVEP1, SYCE1L, SYCP3, SYNDIG1, SYNE1, SYNGR2, SYNM, SYNPO2, SYT1, SYT15, SYTL1, SYTL5, TACSTD2, TAP1, TBC1D10A, TBC1D2, TBX22, TBXAS1, TCEAL2, TCEAL5, TCEAL7, TCERG1L, TCF7L1, TCIM, TDO2, TDRD6, TEAD3, TEAD4, TEK, TENM1, TESC, TET1, TFCP2L1, TFF2, TFF3, TFPI, TFPI2, TG, TGFA, TGFB1I1, TGFBI, TGFBR1, TGFBR3, TGM2, THBS1, THBS2, THBS4, THEMIS2, THOC6, THRSP, TIAM1, TIAM2, TIGAR, TIMP1, TIMP4, TIPARP, TK1, TLCD2, TLE4, TLR2, TM4SF1, TM4SF4, TMC6, TMEM100, TMEM108, TMEM134, TMEM163, TMEM164, TMEM178B, TMEM233, TMEM265, TMEM47, TMEM51, TMEM63B, TMEM79, TMEM88, TMEM92, TMEM98, TMPRSS3, TMPRSS4, TMPRSS6, TMSB10, TMSB15A, TMSB4X, TMT1B, TNC, TNFAIP6, TNFRSF10A, TNFRSF10B, TNFRSF10C, TNFRSF11B, TNFRSF12A, TNFRSF1A, TNFRSF21, TNFSF15, TNFSF18, TNIK, TNNC1, TNNC2, TNS3, TNXB, TOLLIP, TOP6BL, TOR3A, TP53RK, TPD52L1, TPM2, TPO, TPPP, TPSAB1, TRAPPC5, TREM1, TREM2, TRIB3, TRIM29, TRIM47, TRIR, TRMT9B, TRPM3, TSC22D1, TSEN34, TSGA10IP, TSHZ3, TSPAN11, TSPAN5, TSPAN7, TSPAN8, TTC39A, TTC39B, TTN, TUB, TUBB3, TUSC3, TXLNB, TYROBP, UBE2D1, UBE2QL1, UBTD1, ULBP2, UNC5B, UPK3BL1, UPP1, UQCRFS1, UROS, USP44, USP49, VANGL1, VASN, VAT1, VCAN, VDR, VEPH1, VIT, VLDLR, VSIG10L2, WARS1, WASF3, WBP2, WDR24, WDR72, WFS1, WNT3, WSCD2, WTIP, XKR6, XKRX, XPR1, ZBTB24, ZDHHC16, ZFP36L1, ZFPM2, ZFYVE19, ZMAT1, ZMAT3, ZMAT4, ZMYM3, ZNF385D, ZNF524, ZNF594, ZNF714, ZNF750, ZNF786, ZNF804B, ZNF883, ZSCAN1, ZYX
